Paper: PMC3429488
Gene lists read by software from the paper's tables and supplementary files (Rummagene). Names were converted to human gene symbols, whatever the organism studied; row order is not kept.

Column: pone.0043659.pdf-0-ES_cell_specific
Genes (17): AASS, ENPP3, ESRRB, FBXO15, FGF4, FMR1NB, HSD17B14, HSF2BP, KLF2, KLF4, LRRC34, MAEL, MYL11, NR0B1, PLA2G1B, PNMA5, PRDM14

Column: pone.0043659.pdf-0-Ectoderm
Genes (26): BCL2, CCN1, CCND2, CDH2, CTNND2, DBN1, EFNB2, GLI3, HIPK2, INSM1, KBTBD11, MARCKS, NEDD9, NNAT, PAX6, PIK3R3, PKIA, PLAGL1, RARB, RBMX, SCG3, SCG5, SOX11, TOX3, WLS, ZEB2

Column: pone.0043659.pdf-0-Mesoderm
Genes (30): AMOT, APLNR, BMP2, CDH11, CDH2, CDX2, CYP26A1, ENPP2, F5, FGF5, FGF8, FST, FZD2, IGFBP5, NKX1-2, OTX2, PDZRN3, PITX2, PKDCC, RBMX, ROR1, RSPO3, SLC39A8, SOX17, SP5, SPRR2A, TBXT, TNFRSF19, TOX3, TRH

Column: pone.0043659.pdf-0-Endoderm
Genes (16): AMN, AMOT, ANXA4, APOC2, CACNA1B, CDX2, CITED1, CLDN6, CUBN, KRT7, LGALS1, NPNT, SLC39A8, SOX17, SPINK1, TMPRSS2

Column: pone.0043659.pdf-1-ES_cell_specific
Genes (20): EIF1AX, ENPP3, ESRRB, FGF4, FMR1NB, KLF4, LAPTM5, LEFTY1, LRRC34, MYL11, NR0B1, PNMA5, PRDM14, RNF17, SLC27A2, SPP1, SRGN, SYCP3, TRIML1, ZFP42

Column: pone.0043659.pdf-1-Ectoderm
Genes (29): CCN1, CCND2, CDH2, CRABP1, CTNND2, DBN1, DLL1, DPYSL4, EFNB2, FJX1, GLI3, IGDCC3, INSM1, KBTBD11, LFNG, MARCKS, MEGF10, NEDD9, NES, NNAT, NRARP, PAX6, PIK3R3, PKIA, PLAGL1, PTN, SOX11, WLS, ZEB2

Column: pone.0043659.pdf-1-Mesoderm
Genes (34): AMOT, APLNR, BMP2, CDH11, CDH2, CDX2, CYP26A1, DCN, ENPP2, EOMES, F5, FGF5, FGF8, FST, FZD2, HAS2, IGFBP5, IRS4, ITGB8, NKX1-2, OTX2, PDZRN3, PITX2, PKDCC, RBMX, ROR1, RSPO3, SLC39A8, SOX17, SP5, SP8, SPRR2A, TBXT, TNFRSF19

Column: pone.0043659.pdf-1-Endoderm
Genes (15): AMOT, CACNA1B, CDX2, CITED1, CLDN6, ESRP1, GATA6, KRT7, LGALS1, NPNT, RAB15, RIPK4, SLC39A8, SOX17, TMPRSS2
